Paper: PMC4648174
Source: Rummagene, which extracts columns of genes from supplementary tables. Genes are given as human symbols even where the study used another organism, and not in the table's order.

Column: aps201573a.nxml--Protein
Caption: roles in pathological angiogenesis such as in cancer, retinopathy or fracture healing (summarized in **Table 1**)  A brief summary of the endogenous angiogenesis inhibitors discussed in this reviewISM1FKBPLCHIPARHGAP18MMRN2SOCS3TAp73ZNF24GPR56JWA
Genes (9): STUB1 SOCS3 ARL6IP5 MMRN2 FKBPL ZNF24 ARHGAP18 ISM1 ADGRG1
